Paper: PMC6692777
Gene lists read by software from the paper's tables and supplementary files (Rummagene). Names were converted to human gene symbols, whatever the organism studied; row order is not kept.

Column: 142014_2_supp_322611_pqrw98.xlsx-HCT116_can-Unnamed_5
Caption: Supplemental file S20
Genes (61): ABCC4, ACOT7, ACOX1, ACTB, ACTC1, ANXA3, AP1B1, AP1M2, APEH, ATAD3A, BAX, COQ6, CRK, DDX54, FBXL18, FLII, GLOD4, GLS, GPHN, GSN, H2AJ, H3C14, HEBP2, HSP90AA1, INCENP, JAKMIP1, KARS1, LYAR, LYPLA1, MBOAT7, NDUFV3, NFIA, NOLC1, OAS3, PCBP2, PHLDA2, PKM, PKP2, PLEC, PRIM1, PTP4A1, PTRHD1, RUVBL2, SARS2, SDF2, SDR39U1, SEC22B, SF1, SLC25A4, SRA1, SREK1, SRSF6, TDRD3, TPM3, TSLIG3B, UNC45A, USP5, VPS26A, XPO1, YBX3, YWHAB

Column: 142014_2_supp_322611_pqrw98.xlsx-HEK293_spliced-Unnamed_5
Caption: Supplemental file S20
Genes (23): ANP32B, AP1S1, ARMC6, ATP1A1, CDK5RAP1, DDT, ERV3-1, GATD1, H2AC6, IFI35, LAMP1, LURAP1L, MARVELD1, MIF, MRTFA, MZT1, POLE4, PSAP, RBM18, SERPINE2, SHLD3, SMCO4, STAG2
